Paper: PMC12297654
Source: Rummagene, which extracts columns of genes from supplementary tables. Genes are given as human symbols even where the study used another organism, and not in the table's order.

Column: 41698_2025_1041_MOESM2_ESM.xlsx-summary_table_genesWiMutation-gene
Genes (563): ABCA13, ABCG5, ABHD15, ABHD16A, ACE, ADAM29, ADAMTS1, ADAMTS20, ADAMTSL3, ADCK1, ADGRD1, ADGRE1, ADGRG2, AGER, AHNAK, AMDHD2, ANAPC1, ANK3, ANKLE2, ANKRD30A, ANKRD31, AOC1, APPL1, AQP1, AR, ARHGAP39, ARHGEF25, ARHGEF7, ARID1A, ARID2, ARL13A, ARMCX2, ARX, ASPH, ASXL3, ATAT1, ATG9B, ATP13A2, ATP1A4, ATP5MF-PTCD1, ATP8B2, ATXN7, AVL9, AWAT2, B4GALNT4, BACH2, BAZ1A, BBOX1, BCAS3, BCL7A, BCO1, BDP1, BFSP1, BICDL2, BICRAL, BMP4, BMPER, BPIFB3, BRWD3, BSN, BTBD18, C12orf60, C1QL2, CACNA1I, CAD, CAND1, CARM1, CARMIL1, CASR, CCDC171, CCDC59, CCT6B, CD163, CD1C, CD27, CDC42BPA, CDCA5, CDK16, CDR2, CELSR1, CENPB, CENPF, CEP192, CEP250, CEP63, CFAP251, CFAP299, CFAP46, CHCHD6, CHRNA4, CIMIP6, CLK3, CLTC, CLYBL, CMYA5, CNGA4, CNOT9, CNTFR, COG2, COL24A1, COL2A1, COL5A2, COL6A5, CPLX3, CPNE1, CPNE6, CPS1, CREB1, CSE1L, CSMD1, CSMD3, CST7, CSTF2, CTU1, DACT1, DAZL, DBH, DCAF6, DCUN1D3, DDX49, DDX55, DEFB132, DHTKD1, DHX30, DHX38, DHX57, DLG4, DMXL1, DNAH11, DNAH3, DNAH5, DNAI2, DOCK5, DRC11, DRG1, DTX4, DUS4L, EAF1, EBP, ECE1, ECEL1, EDEM3, EFCAB5, EIF2AK2, EIF2S3, ELMO2, ELN, EML4, EMX2, ENPP1, EP400, EPC1, ERC1, ESPN, ESR1, EXD1, EXOSC8, EYA4, FAM120B, FAM131B, FAM186B, FAM78A, FANCA, FANCG, FAT3, FAT4, FBN2, FBXL4, FBXO21, FBXW5, FDX2, FIG4, FKBP15, FLG2, FLT3, FMN1, FOLR3, FOXF1, FOXP4, FREM3, FRMPD3, FSIP2, FUT1, FUT2, GABRA4, GALC, GALNT14, GARNL3, GCOM1, GDF9, GGCX, GHITM, GHR, GLIPR2, GNAS, GNB1, GNB3, GPNMB, GPR17, GPRIN1, GRAP2, GRIA2, GRIK3, GRIP1, GRM1, GRM7, GYS2, H2BW1, HACD3, HCAR3, HECTD4, HELZ, HERPUD1, HEXD, HHIP, HIPK3, HK1, HMCN1, HSD17B8, HTR2B, HYDIN, ICAM3, IDS, IFI16, IFITM10, IFT81, IGFN1, IL3, INF2, INTS1, IPO4, IQCH, IRX2, IST1, ISX, ITGA4, ITGB8, JAKMIP1, KCNA4, KCNA6, KCNE3, KCNJ4, KCNQ3, KDM2B, KIAA0586, KIF13B, KIF16B, KIF24, KIF26B, KISS1, KLHL32, KMO, KMT2C, KRT12, KYAT3, LAMA1, LAS1L, LCT, LGR5, LHX2, LHX3, LOXL3, LRP1B, LRRC69, LRRC8C, LRRC8E, LRRC9, LRRK2, LTO1, LYST, MAP2K1, MAPK8IP2, MATN2, MBD5, MCF2, MDC1, MDGA2, MED16, MED23, MFHAS1, MIA3, MICALL2, MINDY4, MKI67, MLLT10, MMRN1, MMS22L, MN1, MRC1, MROH2A, MSH2, MST1, MTCL2, MTRR, MUC17, MYH14, MYL6B, MYO19, MYO1E, MYO5B, MYO7A, MYO9A, MYO9B, MYZAP, N4BP1, NAP1L3, NAV2, NCKAP5, NCOR1, NDUFS1, NEFH, NEK1, NFX1, NHLRC2, NIBAN2, NID2, NKX1-1, NKX6-1, NMRAL1, NOX1, NPHP4, NR4A1, NRAP, NTRK2, NUP43, NXPE1, OAF, OPCML, OR14J1, OR2A5, OR2C1, OR2M2, OR2T1, OR2W3, OR4D1, OR6Q1, OR6V1, OR8S1, OVGP1, OXER1, PALM3, PARG, PCDH9, PCDHGA7, PCNX1, PDE4DIP, PDGFRB, PDP1, PECR, PEG3, PEX5L, PGPEP1L, PHF21A, PHGDH, PHKB, PIBF1, PIGX, PIK3AP1, PKD2L2, PKDREJ, PLA2G3, PLCB1, PLCG2, PLEKHM3, PLIN4, PLK4, PLXNA4, PNLDC1, POLR1B, PPAN, PPAN-P2RY11, PPP2R5A, PPP6R3, PRDX2, PRIMPOL, PRKDC, PRMT2IP, PROKR1, PROM2, PRR16, PSAP, PSEN2, PSORS1C2, PTCD1, PTH1R, PTPN12, PTPRC, PTPRE, PTPRK, PTPRN, QRSL1, RAB11FIP2, RALGAPA2, RAP1GAP2, RAVER1, RBM19, RBM33, RBM44, RBMXL3, REDIC1, RELN, REXO1, RFX2, RHBDF2, RIMS2, RMC1, RNF114, RNF182, RNF213, RO60, ROCK2, RP1, RPGRIP1, RPL35A, RPUSD2, RTBDN, SAFB, SAMD12, SAYSD1, SBSN, SCD5, SEC16A, SELENOI, SEMA6D, SERPINB11, SERPING1, SETBP1, SF3B1, SH3RF2, SHANK1, SHKBP1, SHROOM3, SIRT3, SKOR1, SLA2, SLC16A7, SLC17A2, SLC23A2, SLC26A7, SLC29A2, SLC5A10, SLC6A15, SLC9A3, SLIT1, SLITRK4, SLMAP, SMC2, SMG5, SNX9, SORCS1, SOX21, SP100, SPACA1, SPIN1, SPTA1, SPZ1, SREBF2, SRP54, SRRT, SRSF8, ST18, STARD8, STEAP1, STEEP1, STK35, SUCO, SUPT16H, SUZ12, SWSAP1, SYNE1, SYNE3, SYTL3, TAF4B, TAPBPL, TAS2R30, TCHH, TDRD7, TENM2, TENM3, TEX15, THEMIS, TIGD1, TIMM17B, TIMM44, TJP3, TLR9, TM9SF2, TMC1, TMEM126B, TMEM131, TMEM131L, TMEM184B, TMEM245, TMEM26, TNFSF14, TNKS, TNRC18, TOGARAM1, TONSL, TP53, TRAK2, TREH, TRIM27, TRIM58, TRIP12, TRIP13, TRMT2B, TTC21B, TTC39B, TTC8, TYMP, UBL4A, UGT8, USF1, USH1C, USH2A, USP16, USP21, USP4, USP6NL, USP9X, UTP15, VCAN, VCPIP1, VGF, VHL, VIT, VPS13C, VPS9D1, VSIG4, VSTM5, WDR49, WDR64, WDR7, WDR93, WDR97, WNT3A, YTHDC2, ZAN, ZBTB47, ZC3H3, ZFP82, ZFPM2, ZFYVE27, ZHX3, ZMYM6, ZNF235, ZNF236, ZNF251, ZNF253, ZNF285, ZNF318, ZNF418, ZNF497, ZNF551, ZNF563, ZNF564, ZNF70, ZNF721, ZNF764, ZNF775, ZNF814, ZRANB1
